Source: Rummagene, which extracts columns of genes from supplementary tables. Genes are given as human symbols even where the study used another organism, and not in the table's order.

Genes (20): PSMC3IP, NR2C2AP, AURKA, TMPO, H4C3, CDCA5, MYBL2, PAQR4, PIMREG, H2AX, CHAF1A, TCF19, MKI67, CEP55, ASF1B, PKMYT1, HMGB2, GINS2, CENPA, MND1
Column: ijsc-15-2-173.nxml--Cluster_1
Caption: and 1,028 (15.78%), respectively. Meanwhile, the top 20 DEGs of each cluster were obtained (**Table 2**)  Log2FC and p-value corresponding to the top 20 DEGs of the three clusterspACTA2CLUPTGDSAKR1C3TUBA1ACYBAC1GALT1C1UBCLUMERP44MVPDPTTIMP1HSPA5UTP3PTX3BLVRAANXA1KPNA2PSMD6

Genes (17): FTL, FTH1, ADAMTS2, TNS1, H2BC12, TGM2, IFITM10, COL5A1, A1BG, THBS2, PNRC1, MYEOV, BAALC, MXD4, RHOQ, TMEM158, COL11A1
Column: ijsc-15-2-173.nxml--Cluster_3

Genes (20): LUM, TUBA1A, CYBA, MVP, TIMP1, UTP3, PTX3, CLU, KPNA2, UBC, AKR1C3, DPT, ACTA2, ERP44, C1GALT1C1, BLVRA, PSMD6, PTGDS, ANXA1, HSPA5
Column: ijsc-15-2-173.nxml--Unnamed_8

Paper: PMC9148839
